Paper: PMC12234773
Source: Rummagene, which extracts columns of genes from supplementary tables. Genes are given as human symbols even where the study used another organism, and not in the table's order.

Column: 41467_2025_61587_MOESM6_ESM.xls-Fig_s5a-SYTL1
Genes (8): SYTL4, RPH3AL, SYTL2, UNC13D, MLPH, SYTL5, MYRIP, SYTL3
